Source: Rummagene, which extracts columns of genes from supplementary tables. Genes are given as human symbols even where the study used another organism, and not in the table's order.

Genes (10): CARTPT, MC3R, BDNF, CX3CR1, GAPDH, MC4R, POMC, NPY, PMCH, IL6
Column: 41598_2022_Article_16944.nxml--Genes
Caption: against the internal housekeeping gene, glyceraldehyde-3-phosphate dehydrogenase (GAPDH). Primer sets are shown in Table **1**  Primers used for RT-PCRForwardGAPDHFractalkineCX3CR1NPYY1Y5AgRPPOMCMC3RMC4RBDNFTrkBOrexinMCHCARTTNF-αIL-1βIL-6

Paper: PMC9308795
